Source: Rummagene, which extracts columns of genes from supplementary tables. Genes are given as human symbols even where the study used another organism, and not in the table's order.

Genes (277): PTGES, ADCY7, KBTBD11, TMEM154, MKX, TMEM200C, SERPINA3, SCARA3, HTR1D, OAS3, TMEM184A, LRRC4B, ICAM1, HSPB6, TLR3, TDRD3, NAGPA, KCNF1, LHFPL4, SLC4A3, IL32, KREMEN2, COL6A3, PDGFB, ALDH1A3, MDFIC, LIMS2, ARHGEF5, PCDHGB7, CIMIP2C, MUC2, IFI44L, PECAM1, AURKA, PRB3, SERPINF2, RCSD1, NOG, PCDHGA6, STAC3, SAMD12, RIN2, HDAC9, EPSTI1, GRIN2D, TNFRSF25, DNAH17, GP1BB, PKDCC, FAM131C, SOX21, MCPH1, TRAF1, NEUROG2, GUCY1A2, DNAJC17, ADAP2, TMEM229B, FABP4, ARHGAP25, ATP10A, GCNA, CHST3, LTBP2, ZNF219, ARHGAP31, PLEKHG4, NYNRIN, MFAP3L, CCDC136, SLITRK6, CMKLR2, PLXNA4, SLC43A1, RBPMS, AKAP19, RAPGEF3, RARG, ANK2, CARD8, CST4, HOXC10, BIRC3, EMILIN3, LYSMD1, EEF1AKMT3, ZBTB47, NPAS3, NNMT, ESPL1, ANP32E, SPARC, EFNB3, ATP9A, ECHDC2, PRR5L, TNS4, TBKBP1, FBXL19, SBK3, HSD17B14, MUC1, PANX2, NKX3-2, WNT7B, COBLL1, APOL1, SMIM10, SHISA3, EDNRA, ELFN2, ROBO4, HAS2, FRMD4A, PLEKHG1, LAMC2, HOXA13, COL9A3, COL27A1, CCR7, AMER1, ZCCHC3, CSF2, IL17RE, LPXN, TGFBR3L, AEN, NFATC1, PIK3AP1, LOXL4, PDCD1LG2, SPDEF, CDC42BPG, SNTB1, GNAL, MGAT5B, INHBA, LOX, PWWP3B, ITPKB, NYAP1, HR, SYNC, RGS20, COMT, DMTN, TXNDC15, LPAR1, SIX3, CCDC9B, SOX18, NR1H3, PMEPA1, OPRL1, PAPPA2, GALNT9, CYTH4, TRANK1, MILR1, DLX1, TCN2, COL4A2, GINS1, CACNA1H, B3GNT5, SLC44A3, SH3YL1, PARP14, DNMT3A, PSCA, TTC39A, COL17A1, B3GNT3, INTU, SPTB, BRSK1, ZNF860, EEF1A2, LRFN4, SLC16A1, AZGP1, MSANTD3-TMEFF1, COL9A2, BDKRB2, BMPR1B, IL31RA, PLD6, FOXM1, MDFI, TET1, TCIM, HTR7, RTKN2, LAMB1, FABP6, RIMS2, ST6GALNAC5, SEMA6D, LNX1, SH2D5, IL7R, SIRPA, ZNF688, SLAMF7, SOX30, DFFB, BCL2, LGALSL, TNFAIP3, NPY1R, SERPINH1, FSIP2, RHOJ, E2F2, TRIM73, SERPINA5, TMEM117, SLITRK5, GALNT16, SYTL1, C1QL4, SP6, HOXB4, PARP9, CLCF1, SCN2A, NCS1, HMGA2, B3GALT5, INHBE, SMAD1, HCAR1, CST1, NXPH3, SRC, GPRASP2, CYP11A1, PCDHGA5, EVI2B, PLCH2, ADAT2, BANK1, PRDM11, APOBEC3C, C2orf72, MVB12B, KCNH8, ZNF532, KCNQ4, HOXC6, KIRREL2, ONECUT1, TFAP2A, GPX8, DNAJC22, TMEM253, P2RX5, PCDHGA11, LRRC8D, LDLRAD4, EVA1A, CCDC149, PYCR1, TYRO3, TRIML2, TNFRSF10C, PRDM5, BEAN1, PHF19, RBPMS2, ADAMTS3, ZG16B, VEPH1, ZNF827, SEMA3A, POU6F1, SYT12
Column: mmc7.xlsx-Hypo-down-gene_name

Genes (199): SMC2, TROAP, TFDP1, STMN1, CENPA, KPNA2, CCNA2, LMNB1, LIG3, SMAD3, TGFB1, ILF3, PML, SAP30, E2F2, FBXO5, RPS6KA5, PRIM2, PRMT5, CDKN3, CDC45, UBE2S, KIF5B, CDC25B, FOXN3, JPT1, HMGA1, H2AZ1, MKI67, TLE3, MNAT1, CDC25A, NDC80, HSPA8, CDKN2C, CDK4, STAG1, PAFAH1B1, AMD1, MCM3, SNRPD1, RAD54L, GSPT1, CDC7, KATNA1, SFPQ, BUB1, SLC7A5, G3BP1, ODF2, CDC20, SMARCC1, AURKB, KIF2C, FANCC, POLQ, ARID4A, MARCKS, MAD2L1, CENPE, TENT4A, KIF23, CHAF1A, CCND1, NOLC1, H2BC12, POLA2, TOP2A, CUL3, KIF11, RAD23B, ODC1, CHEK1, STIL, HMMR, CKS2, CUL4A, TRAIP, SLC38A1, PDS5B, SMC1A, NEK2, DR1, PLK1, CDC6, ORC5, NSD2, DTYMK, MCM5, KIF22, BARD1, EXO1, HIRA, ABL1, MCM2, AURKA, PRC1, YTHDC1, NUP50, RAD21, CASP8AP2, CDK1, POLE, BUB3, CUL1, KMT5A, NUCLEOLIN, KIF4A, HOXC10, HNRNPU, HMGB3, SLC7A1, CUL5, NUSAP1, RACGAP1, MEIS1, EWSR1, SRSF2, SMC4, DDX39A, BIRC5, CCNB2, TPX2, PRP4K, EGF, SRSF1, RBM14, CCNF, CCNT1, H2AZ2, E2F4, NOTCH2, EZH2, CDKN1B, HMGN2, RBL1, MTF2, ORC6, NUMA1, UCK2, TMPO, E2F3, ESPL1, MYBL2, SUV39H1, XPO1, DBF4, BCL3, SRSF10, HUS1, HIF1A, CENPF, KPNB1, PTTG1, DKC1, PURA, BRCA2, EFNA5, LBR, ATRX, MAP3K20, PBK, CBX1, SS18, MEIS2, KIF15, NASP, SQLE, PLK4, H2AX, UBE2C, GINS2, MYC, SYNCRIP, RASAL2, RPA2, KIF20B, NUP98, SLC12A2, CHMP1A, TTK, TOP1, KNL1, MCM6, TACC3, TRA2B, CDC27, WRN, UPF1, TNPO2, E2F1, ATF5, MT2A, DMD, CTCF, INCENP, CKS1B, HNRNPD, MAPK14
Column: mmc8.xlsx-G2M_Checkpoint-HALLMARK_G2M_CHECKPOINT

Genes (198): MCM6, NUMA1, JPT1, CENPF, CHAF1A, MEIS2, POLQ, NASP, CDK4, MCM2, MCM5, NDC80, HMGA1, STMN1, FBXO5, CDC20, TLE3, PLK1, CCND1, RPA2, RAD23B, HSPA8, HMMR, TRAIP, CENPA, HOXC10, SMAD3, SUV39H1, MTF2, KPNA2, YTHDC1, POLA2, NSD2, DTYMK, CCNB2, MCM3, GINS2, ORC6, EXO1, KIF5B, NUP98, MKI67, MNAT1, CDC25A, SYNCRIP, CDC27, ARID4A, CUL3, CDC45, PBK, EZH2, CASP8AP2, DKC1, G3BP1, CDC25B, TGFB1, FOXN3, CUL5, BIRC5, RBL1, SLC7A5, KATNA1, FANCC, RAD54L, TACC3, H2AZ1, HMGB3, E2F1, KIF15, TROAP, CUL4A, EGF, MAP3K20, KIF4A, UPF1, AMD1, HNRNPD, BARD1, DMD, KIF22, DDX39A, NOTCH2, BUB3, HUS1, PDS5B, SMARCC1, CDC7, STAG1, TFDP1, TMPO, MAD2L1, LIG3, LMNB1, CHEK1, HIRA, HIF1A, KMT5A, MYBL2, SRSF10, TNPO2, ORC5, MEIS1, PLK4, CCNT1, LBR, BUB1, SRSF2, E2F4, CTCF, EFNA5, PRMT5, ILF3, SNRPD1, H2BC12, SS18, UCK2, KIF2C, H2AX, SMC2, HMGN2, NUCLEOLIN, SLC38A1, RASAL2, CKS1B, ESPL1, ODF2, MYC, MARCKS, UBE2S, SQLE, INCENP, KIF11, PRC1, MAPK14, CDC6, ODC1, KPNB1, CUL1, SMC4, ATRX, TENT4A, XPO1, TOP1, CDKN3, TRA2B, BCL3, PTTG1, NEK2, NUP50, KNL1, E2F3, CDKN2C, POLE, TOP2A, CBX1, SMC1A, H2AZ2, CDK1, NUSAP1, WRN, E2F2, CKS2, DR1, CCNA2, PRIM2, BRCA2, CCNF, PURA, EWSR1, NOLC1, RACGAP1, SLC12A2, KIF20B, SRSF1, ATF5, AURKA, TPX2, SLC7A1, HNRNPU, RAD21, CENPE, PML, SAP30, MT2A, DBF4, AURKB, CDKN1B, CHMP1A, TTK, GSPT1, STIL, RBM14, RPS6KA5, SFPQ, PAFAH1B1, KIF23, UBE2C, PRP4K
Column: mmc8.xlsx-G2M_Checkpoint-ABL1

Genes (237): MUC1, NOG, AKAP19, IL32, MGAT5B, SNTB1, CST4, PCDHGA5, PDGFB, EVI2B, PCDHGA11, SEMA6D, PSCA, NFATC1, APOBEC3C, NAGPA, NYAP1, SHISA3, KIRREL2, GINS1, PHF19, DMTN, IL17RE, C2orf72, LOXL4, TXNDC15, GCNA, ATP9A, HCAR1, FAM131C, LRFN4, MSANTD3-TMEFF1, CDC42BPG, MUC2, INHBE, SRC, RIMS2, CACNA1H, KBTBD11, COL17A1, FABP4, ZG16B, AEN, DNAH17, TMEM253, SIX3, TFAP2A, TBKBP1, HSPB6, PKDCC, PLD6, ALDH1A3, MKX, NPAS3, LRRC8D, LTBP2, NKX3-2, SCN2A, SMAD1, DNAJC17, CIMIP2C, SLC16A1, COMT, GALNT9, DLX1, ECHDC2, GRIN2D, TET1, FABP6, PARP9, TDRD3, CARD8, INHBA, ST6GALNAC5, ARHGAP31, BIRC3, FBXL19, COL27A1, ONECUT1, SIRPA, SLC43A1, PDCD1LG2, COBLL1, SH2D5, HOXC6, ARHGEF5, SEMA3A, PLCH2, ZNF219, SPTB, TRIM73, ELFN2, C1QL4, EEF1AKMT3, KCNH8, RGS20, ADAP2, LYSMD1, ICAM1, SPARC, ADAMTS3, P2RX5, PCDHGA6, SYNC, SLC4A3, COL9A2, AURKA, ADAT2, HTR1D, COL6A3, INTU, RBPMS2, SMIM10, APOL1, LRRC4B, SLC44A3, IL31RA, LGALSL, SERPINA5, ATP10A, SOX30, SBK3, TMEM200C, CSF2, SH3YL1, MILR1, LPXN, PIK3AP1, HOXA13, BANK1, GPX8, BCL2, NXPH3, HDAC9, HTR7, TMEM229B, KCNQ4, TYRO3, POU6F1, LHFPL4, MDFI, LAMC2, HAS2, IFI44L, TMEM184A, PARP14, RIN2, SCARA3, TRIML2, SOX18, SOX21, PRB3, SERPINA3, TTC39A, ZBTB47, NCS1, EMILIN3, NNMT, CCDC9B, PECAM1, COL4A2, TNFRSF25, LNX1, TNFRSF10C, ADCY7, ZCCHC3, ROBO4, LIMS2, GNAL, SYT12, ESPL1, ARHGAP25, IL7R, SP6, HSD17B14, EPSTI1, HR, PTGES, CCDC149, ANK2, STAC3, TNS4, PYCR1, RCSD1, TMEM117, NEUROG2, GP1BB, B3GNT3, LOX, LDLRAD4, DFFB, BRSK1, TNFAIP3, CCR7, ZNF688, LAMB1, PLXNA4, BEAN1, KCNF1, CHST3, TCN2, CMKLR2, NPY1R, SYTL1, GUCY1A2, RARG, SERPINF2, HOXB4, BMPR1B, TGFBR3L, BDKRB2, PAPPA2, MFAP3L, EEF1A2, COL9A3, SLITRK6, SLAMF7, GALNT16, TCIM, RHOJ, TLR3, CYP11A1, E2F2, B3GALT5, ANP32E, B3GNT5, CST1, CYTH4, CLCF1, GPRASP2, OPRL1, FOXM1, MDFIC, DNAJC22, RBPMS, WNT7B, EVA1A
Column: mmc8.xlsx-Hypo-down-gene_name

Paper: PMC12069253 (part 3 of 3)
